Paper: PMC10870558
Gene lists read by software from the paper's tables and supplementary files (Rummagene). Names were converted to human gene symbols, whatever the organism studied; row order is not kept.

Column: 12967_2024_4950_MOESM4_ESM.xlsx-Sheet1-geneSymbol
Genes (185): ABI3BP, ACKR5, ACOXL, ACRBP, ACVR1C, ADAM10, ADAM12, ADAMTS3, AGK, AIF1L, AKR1C4, AOPEP, APP, ARHGAP24, ARHGAP29, ARHGEF28, ARMH4, ASB18, ATP12A, AVL9, BAALC, BAZ2B, BGN, BICC1, BMPR2, BRINP3, C1RL, C1S, CA11, CAMK1D, CCDC14, CCDC146, CCDC198, CCL2, CD200, CD46, CD70, CDH6, CFLAR, COL6A3, CPOX, CPSF6, CTSZ, CXCL1, CXCL6, CXCL8, CYB5R2, DCAF12L1, DCDC2, DCHS2, DDX17, DDX52, DGKH, DMTF1, DNAJB13, DST, DTNA, DUSP19, DYRK2, ENTPD4, ETNK1, FANCL, FGFBP2, GLIPR1, GLRA2, GRIN2B, GRK7, GTF2I, HOOK1, HOXB3, HP1BP3, HPS6, HSPA1A, IBTK, IER5, IFIT1B, IGFBP7, ISCA2, ITGB8, ITM2B, KIF12, KIF6, KIFC3, KPNA7, LEPROT, LPP, LSM8, LUC7L3, MACF1, MACROD2, MBD5, MFAP4, MGST3, MTMR10, MYLK, MYO9A, N4BP2L2, NAV1, NCAM1, NPAS1, NT5E, NUDT5, NXPE1, NXPH3, OR10A5, OXR1, PALLD, PARP8, PAX8, PBX1, PCLAF, PCMTD1, PDE1A, PDE7B, PHIP, PKHD1, PLK2, PLP2, PLSCR1, PNISR, POLR3G, PRELP, PRICKLE1, PRKAA2, PSD3, PTAR1, PTBP3, PTK2, RBFOX1, RBFOX2, RBM39, RNF144B, RPRD2, RPS27L, RSRP1, RUNDC3A, SEC31A, SEPTIN2, SH3BP1, SHOC1, SLC30A7, SLC35B3, SMG1, SOSTDC1, SPATA6, SPEG, SRRM1, STX16, SYBU, SYT11, TASOR, TBC1D5, TENT2, TIGD3, TLE1, TM4SF1, TMED2, TMEM240, TMEM59, TMSB15B, TNC, TNFSF10, TPM1, TRAM2, TRO, TTC19, TTLL5, TWNK, TXLNB, TXLNG, UGT2B7, VCAN, WFDC1, WSB1, WWC1, XKR6, YBX2, ZBTB20, ZFP36L1, ZNF207, ZNF254, ZNF33B, ZNF638, ZNF664, ZRANB2

Column: 12967_2024_4950_MOESM4_ESM.xlsx-Sheet1-gene_ConvertName
Genes (187): ABI3BP, ACKR5, ACOXL, ACRBP, ACVR1C, ADAM10, ADAM12, ADAMTS3, AGK, AIF1L, AKR1C4, AOPEP, APP, ARHGAP24, ARHGAP29, ARHGEF28, ARMH4, ASB18, ATP12A, AVL9, BAALC, BAZ2B, BGN, BICC1, BMPR2, BRINP3, C1RL, C1S, CA11, CAMK1D, CCDC14, CCDC146, CCDC198, CCL2, CD200, CD46, CD70, CDH6, CFLAR, COL6A3, CPOX, CPSF6, CTSZ, CXCL1, CXCL6, CXCL8, CYB5R2, DCAF12L1, DCDC2, DCHS2, DDX17, DDX52, DGKH, DMTF1, DNAJB13, DST, DTNA, DUSP19, DYRK2, ELFN2, ENTPD4, ETNK1, FANCL, FGFBP2, GLIPR1, GLRA2, GRIN2B, GRK7, GTF2I, HOOK1, HOXB3, HP1BP3, HPS6, HSPA1A, IBTK, IER5, IFIT1B, IGFBP7, ISCA2, ITGB8, ITM2B, KIF12, KIF6, KIFC3, KPNA7, LEPROT, LPP, LSM8, LUC7L3, MACF1, MACROD2, MBD5, MFAP4, MGST3, MSANTD3-TMEFF1, MTMR10, MYLK, MYO9A, N4BP2L2, NAV1, NCAM1, NPAS1, NT5E, NUDT5, NXPE1, NXPH3, OR10A5, OXR1, PALLD, PARP8, PAX8, PBX1, PCLAF, PCMTD1, PDE1A, PDE7B, PHIP, PKHD1, PLK2, PLP2, PLSCR1, PNISR, POLR3G, PRELP, PRICKLE1, PRKAA2, PSD3, PTAR1, PTBP3, PTK2, RBFOX1, RBFOX2, RBM39, RNF144B, RPRD2, RPS27L, RSRP1, RUNDC3A, SEC31A, SEPTIN2, SH3BP1, SHOC1, SLC30A7, SLC35B3, SMG1, SOSTDC1, SPATA6, SPEG, SRRM1, STX16, SYBU, SYT11, TASOR, TBC1D5, TENT2, TIGD3, TLE1, TM4SF1, TMED2, TMEM240, TMEM59, TMSB15B, TNC, TNFSF10, TPM1, TRAM2, TRO, TTC19, TTLL5, TWNK, TXLNB, TXLNG, UGT2B7, VCAN, WFDC1, WSB1, WWC1, XKR6, YBX2, ZBTB20, ZFP36L1, ZNF207, ZNF254, ZNF33B, ZNF638, ZNF664, ZRANB2
